Gene lists read by software from the paper's tables and supplementary files (Rummagene). Names were converted to human gene symbols, whatever the organism studied; row order is not kept.

Genes (6): G6PC1, GCG, INS, PCK1, PDX1, SLC2A2
Column: mmc1.docx-1-Gene
Caption: Multimedia component 1

Paper: PMC10164833
